Paper: PMC8425158 (part 2 of 2)
Gene lists read by software from the paper's tables and supplementary files (Rummagene). Names were converted to human gene symbols, whatever the organism studied; row order is not kept.

Column: 13046_2021_2088_MOESM2_ESM.xlsx-down-regulated_gene-gene_id
Genes (579): ABCF2, ABHD12, ACD, ACOT11, ACOT7, ACTG2, ADGRL2, ADISSP, ADNP, ADRM1, AEN, AGO1, AIMP2, AK1, AKT1S1, ALDH16A1, ALDH1B1, ALDH4A1, ALDOA, ALG1, ALKBH4, ALYREF, ANGPTL2, ANTKMT, APLN, APRT, ARF5, ARHGDIA, ARHGDIG, ARID5A, ARMC5, ARMC6, ARMCX6, ASPNAT, ATAD3A, ATAD3B, ATF5, ATP6V0B, ATP6V0C, ATPAF2, AURKAIP1, AVEN, BAD, BAHD1, BARX1, BCS1L, BICDL1, BOK, BOLA2, BOP1, BORCS8, BRMS1, BUD23, BYSL, C11orf98, C1GALT1C1, C8orf33, C8orf82, CANT1, CAPN15, CARMIL2, CASP2, CAVIN1, CCDC124, CCDC85B, CCDC85C, CCDC86, CCND3, CD160, CD276, CDC20, CDC25A, CDC42EP2, CDK2AP2, CDK4, CDKN2AIP, CEBPA, CEND1, CENPB, CENPO, CFD, CHAMP1, CHERP, CHLSN, CIPC, CISH, CITED4, CLIC3, CLN6, CLUH, CNDP2, CNN1, CNN2, COA3, COMMD5, COMTD1, COPS7B, CORO1A, COTL1, CRACR2B, CSK, CTDP1, CTDSP1, CTDSPL, CTU1, CTU2, CTXN1, CXXC1, CYC1, CYSLTR2, DBN1, DCTPP1, DCXR, DDN, DDX28, DDX39A, DDX49, DDX56, DGKZ, DHRS13, DHX34, DHX37, DNAJB1, DNAL1, DOHH, DPYSL4, DTX4, DUS3L, DUSP2, DUSP3, DUSP5, DUSP7, DUSP8, EEF1A2, EEF1AKMT4, EFHD2, EGR1, EHMT2, EIF5A, EIF5AL1, EIF6, EMC6, ENO1, EPOP, EPPK1, ERF, ESRRA, ESS2, EXOSC4, FAM174C, FAM219A, FAM222A, FARSA, FASTKD4, FAU, FBXL19, FBXO31, FBXO41, FEM1A, FGFRL1, FIBP, FKRP, FLNC, FMN2, FN3KRP, FNDC10, FOSB, FOSL2, FOXC1, FSCN1, FUS, FZD9, GADD45GIP1, GET3, GFER, GFUS, GFY, GINS2, GJC1, GLA, GLYCTK, GNAL, GNB2, GPATCH3, GPI, GPRIN1, GRINA, GRK6, GRPEL1, GRWD1, GSG1, H2AC20, H2AX, HAND2, HAUS7, HGH1, HIC2, HM13, HMOX1, HOXA11, HOXB2, HPS6, HRAS, HSD17B10, HSPA1B, HSPA8, HSPBP1, HYAL3, HYPK, ICOSLG, ID3, IER3, IER5L, IFFO2, IFRD2, IGFBP6, ILKAP, IMP3, IMP4, IMPA2, IMPDH1, INKA1, INO80E, INPP4B, IPO4, IRF3, ISG20L2, JMJD7-PLA2G4B, JMJD8, JTB, JUNB, KAZN, KCNG1, KHSRP, KIF1C, KLC3, KLHL21, KLHL26, KRT18, KRT19, KRT8, L3MBTL2, LAGE3, LAMTOR1, LASP1, LIF, LMNB2, LOC102723996, LOC102724428, LRFN1, LRRC59, LRRC75A, MAFK, MANEAL, MAP6D1, MARS2, MATK, MCAT, MCM2, MCM7, MCOLN1, MCRIP2, MCRS1, MEA1, MECR, MED16, METRNL, METTL16, METTL26, MICAL2, MIDN, MIEF2, MOGS, MPZL1, MRM1, MRM3, MRPL11, MRPL12, MRPL21, MRPL23, MRPL37, MRPL4, MRPS12, MRPS2, MRPS34, MRTO4, MSRB1, MSTO1, MYBBP1A, MYBL2, MYL9, NAA10, NAB2, NABP2, NACC1, NAT10, NCLN, NDUFB9, NECTIN1, NEFH, NFKBIB, NHERF1, NHERF2, NICN1, NID1, NIP7, NLE1, NOC2L, NOC4L, NOL12, NOL6, NOP16, NOP56, NOS3, NOSIP, NOTCH2NLB, NPAS1, NPM3, NR2C2AP, NSUN5, NTMT1, NTNG2, NUAK2, NUBP2, NUDC, NUTF2, NXF1, NXPH3, NXPH4, NXT1, OAZ2, ODC1, ORAI3, OVCA2, PAM16, PARD6A, PCDHGB7, PDGFB, PDXP, PES1, PEX11B, PEX39, PFAS, PGAM5, PGRMC2, PHB1, PHPT1, PHRF1, PINX1, PITX1, PKNOX1, PKP3, PLEKHB2, PLK3, PODXL2, POLD2, POLR1A, POLR1G, POLR2E, POLR3K, POLRMT, PPAN, PPIF, PPP1CA, PPP1R14B, PPRC1, PQBP1, PRKAR1B, PRMT1, PRMT5, PRMT7, PRPF19, PSMC3, PSMC4, PSME3, PSMG3, PSRC1, PTGES2, PTRH1, PUS1, PUSL1, PVR, PWP2, PYCR3, RAB31, RAB36, RAB5B, RAC3, RASSF7, RBM14, RBM14-RBM4, RBM42, RDH13, RELB, RETREG2, RHOG, RIMS4, RNASEH2C, RNF114, RNF185, RNF187, RNF4, RNF40, RPL15, RPL32, RPL35, RPL8, RPLP0, RPS10, RPS6KA4, RPS6KB2, RPUSD2, RRP1, RRP7A, RRP9, RRS1, RTN4R, RUVBL2, S100A2, SAC3D1, SAMD1, SAPCD2, SCNN1A, SCRIB, SDF2L1, SEMA3F, SERTAD1, SF3A1, SF3B4, SF3B5, SGTA, SH3BP1, SHPK, SIK1, SIVA1, SLC19A1, SLC25A10, SLC27A4, SLC27A5, SLC29A1, SLC2A1, SLC2A4RG, SLC35A4, SLC35E1, SLC39A4, SLC4A2, SLC52A2, SLC5A6, SLC61A1, SLC6A17, SLC7A5, SLC9A3, SLX9, SMARCD2, SMIM12, SMPD2, SMPD4, SMYD5, SNAI1, SNAPC4, SNCG, SNRNP25, SNRPB, SNU13, SNURF, SNX12, SNX17, SOX18, SOX8, SPAAR, SPATA2, SPATA2L, SPATA33, SPDYE3, SPHK1, SPINDOC, SPOUT1, SRM, SRRT, SRSF2, STBD1, STMN3, STX10, SUOX, SURF2, SWSAP1, SYN1, SYTL1, SZRD1, TADA2B, TAF10, TAGLN, TBL3, TCF7, TEAD4, TELO2, TFPI2, TGIF1, TGM2, THEM6, THOC6, TIMM13, TIMM50, TIMM8B, TLCD1, TLCD3A, TMEM102, TMEM106C, TMEM158, TMEM201, TMEM250, TMEM51, TMEM52, TMEM79, TNFRSF12A, TNNC1, TNS2, TOMM22, TOMM40, TOMM6, TOR4A, TP53, TRABD, TRAF2, TRAP1, TRAPPC2L, TRIM28, TRIM32, TRIM56, TRMT61A, TRNP1, TSC22D3, TSEN54, TSSC4, TTC7A, TUBA1A, TUBB3, TWIST1, U2AF2, UBE2M, UBL4A, UCK1, UQCC3, URB2, URM1, UTP14A, VASP, VGF, VMA12, VWA1, WDR18, WDR4, WDR46, WDR74, WDR77, WDR81, WFS1, YJEFN3, YKT6, YRDC, ZBTB9, ZFAND2A, ZFHX4, ZNF213, ZNF296, ZNF408, ZNF48, ZNF511, ZNF551, ZNF593, ZNF641, ZNF672, ZNF696, ZNF7, ZNF74, ZNF787, ZNRD2, ZPLD1, ZYX

Column: 13046_2021_2088_MOESM2_ESM.xlsx-down-regulated_gene-gene_name
Genes (580): ABCF2, ABHD12, ACD, ACOT11, ACOT7, ACTG2, ADGRL2, ADISSP, ADNP, ADRM1, AEN, AGO1, AIMP2, AK1, AKT1S1, ALDH16A1, ALDH1B1, ALDH4A1, ALDOA, ALG1, ALKBH4, ALYREF, ANGPTL2, ANTKMT, APLN, APRT, ARF5, ARHGDIA, ARHGDIG, ARID5A, ARMC5, ARMC6, ARMCX6, ASPNAT, ATAD3A, ATAD3B, ATF5, ATP6V0B, ATP6V0C, ATPAF2, AURKAIP1, AVEN, BAD, BAHD1, BARX1, BCS1L, BICDL1, BOK, BOLA2, BOP1, BORCS8, BRMS1, BUD23, BYSL, C11orf98, C1GALT1C1, C8orf33, C8orf82, CANT1, CAPN15, CARMIL2, CASP2, CAVIN1, CCDC124, CCDC85B, CCDC85C, CCDC86, CCND3, CD160, CD276, CDC20, CDC25A, CDC42EP2, CDK2AP2, CDK4, CDKN2AIP, CEBPA, CEND1, CENPB, CENPO, CFD, CHAMP1, CHERP, CHLSN, CIPC, CISH, CITED4, CLIC3, CLN6, CLUH, CNDP2, CNN1, CNN2, COA3, COMMD5, COMTD1, COPS7B, CORO1A, COTL1, CRACR2B, CSK, CTDP1, CTDSP1, CTDSPL, CTU1, CTU2, CTXN1, CXXC1, CYC1, CYSLTR2, DBN1, DCTPP1, DCXR, DDN, DDX28, DDX39A, DDX49, DDX56, DGKZ, DHFR, DHRS13, DHX34, DHX37, DNAJB1, DNAL1, DOHH, DPYSL4, DTX4, DUS3L, DUSP2, DUSP3, DUSP5, DUSP7, DUSP8, EEF1A2, EEF1AKMT4, EFHD2, EGR1, EHMT2, EIF5A, EIF5AL1, EIF6, EMC6, ENO1, EPOP, EPPK1, ERF, ESRRA, ESS2, EXOSC4, FAM174C, FAM219A, FAM222A, FARSA, FASTKD4, FAU, FBXL19, FBXO31, FBXO41, FEM1A, FGFRL1, FIBP, FKRP, FLNC, FMN2, FN3KRP, FNDC10, FOSB, FOSL2, FOXC1, FSCN1, FUS, FZD9, GADD45GIP1, GET3, GFER, GFUS, GFY, GINS2, GJC1, GLA, GLYCTK, GNAL, GNB2, GPATCH3, GPI, GPRIN1, GRINA, GRK6, GRPEL1, GRWD1, GSG1, H2AC20, H2AX, HAND2, HAUS7, HGH1, HIC2, HM13, HMOX1, HOXA11, HOXB2, HPS6, HRAS, HSD17B10, HSPA1B, HSPA8, HSPBP1, HYAL3, HYPK, ICOSLG, ID3, IER3, IER5L, IFFO2, IFRD2, IGFBP6, ILKAP, IMP3, IMP4, IMPA2, IMPDH1, INKA1, INO80E, INPP4B, IPO4, IRF3, ISG20L2, JMJD7-PLA2G4B, JMJD8, JTB, JUNB, KAZN, KCNG1, KHSRP, KIF1C, KLC3, KLHL21, KLHL26, KRT18, KRT19, KRT8, L3MBTL2, LAGE3, LAMTOR1, LASP1, LIF, LMNB2, LRFN1, LRRC59, LRRC75A, MAFK, MANEAL, MAP6D1, MARS2, MATK, MCAT, MCM2, MCM7, MCOLN1, MCRIP2, MCRS1, MEA1, MECR, MED16, METRNL, METTL16, METTL26, MICAL2, MIDN, MIEF2, MOGS, MPZL1, MRM1, MRM3, MRPL11, MRPL12, MRPL21, MRPL23, MRPL37, MRPL4, MRPS12, MRPS2, MRPS34, MRTO4, MSANTD3-TMEFF1, MSRB1, MSTO1, MYBBP1A, MYBL2, MYL9, NAA10, NAB2, NABP2, NACC1, NAT10, NBL1, NCLN, NDUFB9, NECTIN1, NEFH, NFKBIB, NHERF1, NHERF2, NICN1, NID1, NIP7, NLE1, NOC2L, NOC4L, NOL12, NOL6, NOP16, NOP56, NOS3, NOSIP, NPAS1, NPM3, NR2C2AP, NSUN5, NTMT1, NTNG2, NUAK2, NUBP2, NUDC, NUTF2, NXF1, NXPH3, NXPH4, NXT1, OAZ2, ODC1, ORAI3, OVCA2, PAM16, PARD6A, PCDHGB7, PDGFB, PDXP, PES1, PEX11B, PEX39, PFAS, PGAM5, PGRMC2, PHB1, PHPT1, PHRF1, PINX1, PITX1, PKNOX1, PKP3, PLEKHB2, PLK3, PODXL2, POLD2, POLR1A, POLR1G, POLR2E, POLR3K, POLRMT, PPAN, PPIF, PPP1CA, PPP1R14B, PPRC1, PQBP1, PRKAR1B, PRMT1, PRMT5, PRMT7, PRPF19, PSMC3, PSMC4, PSME3, PSMG3, PSRC1, PTGES2, PTRH1, PUS1, PUSL1, PVR, PWP2, PYCR3, RAB31, RAB36, RAB5B, RAC3, RASSF7, RBM14, RBM14-RBM4, RBM42, RDH13, RELB, RETREG2, RHOG, RIMS4, RNASEH2C, RNF114, RNF185, RNF187, RNF4, RNF40, RPL15, RPL32, RPL35, RPL8, RPLP0, RPS10, RPS6KA4, RPS6KB2, RPSA2, RPUSD2, RRP1, RRP7A, RRP9, RRS1, RTN4R, RUVBL2, S100A2, SAC3D1, SAMD1, SAPCD2, SCNN1A, SCO2, SCRIB, SDF2L1, SEMA3F, SERTAD1, SF3A1, SF3B4, SF3B5, SGTA, SH3BP1, SHPK, SIK1, SIVA1, SLC19A1, SLC25A10, SLC27A4, SLC27A5, SLC29A1, SLC2A1, SLC2A4RG, SLC35A4, SLC35E1, SLC39A4, SLC4A2, SLC52A2, SLC5A6, SLC61A1, SLC6A17, SLC7A5, SLC9A3, SLX9, SMARCD2, SMIM12, SMPD2, SMPD4, SMYD5, SNAI1, SNAPC4, SNCG, SNRNP25, SNRPB, SNU13, SNURF, SNX12, SNX17, SOX18, SOX8, SPAAR, SPATA2, SPATA2L, SPATA33, SPDYE3, SPHK1, SPINDOC, SPOUT1, SRM, SRRT, SRSF2, STBD1, STMN3, STX10, SUOX, SURF2, SWSAP1, SYN1, SYTL1, SZRD1, TADA2B, TAF10, TAGLN, TBL3, TCF7, TEAD4, TELO2, TFPI2, TGIF1, TGM2, THEM6, THOC6, TIMM13, TIMM50, TIMM8B, TLCD1, TLCD3A, TMEM102, TMEM106C, TMEM158, TMEM201, TMEM250, TMEM51, TMEM52, TMEM79, TNFRSF12A, TNNC1, TNS2, TOMM22, TOMM6, TOR4A, TP53, TRABD, TRAF2, TRAP1, TRAPPC2L, TRIM28, TRIM32, TRIM56, TRMT61A, TRNP1, TSC22D3, TSEN54, TSSC4, TTC7A, TUBA1A, TUBB3, TWIST1, U2AF2, UBE2M, UBL4A, UCK1, UQCC3, URB2, URM1, UTP14A, VASP, VGF, VMA12, VWA1, WDR18, WDR4, WDR46, WDR74, WDR77, WDR81, WFS1, YJEFN3, YKT6, YRDC, ZBTB9, ZFAND2A, ZFHX4, ZNF213, ZNF296, ZNF408, ZNF48, ZNF511, ZNF551, ZNF593, ZNF641, ZNF672, ZNF696, ZNF7, ZNF74, ZNF787, ZNRD2, ZPLD1, ZYX

Column: 13046_2021_2088_MOESM5_ESM.docx-0-Gene
Caption: (Vazyme). The sequences of gene primers used for qPCR were showed in Supplementary Table **2**  Additional file 5
Genes (9): ALKBH5, FTO, GAPDH, HOXA10, JAK2, METTL14, METTL3, WTAP, YTHDF2

Column: 13046_2021_2088_MOESM3_ESM.xlsx-up-peak-geneId
Caption: Further, 51.88% of the m6A abundance was differentially enriched in three prime untranslated regions (**3**)  Additional file 3 The differentially expressed genes of mRNA-seq (|log2 (FC)| ≥ 1, p <0.05)
Genes (430): A1BG, AAMDC, ABL2, ACOX1, ADAMTSL4, AFDN, AFG1L, AIRIM, AKAP13, ALKBH5, AMIGO1, AMMECR1, ANK1, ANKH, ANKRD23, ANKRD33B, ANKRD40, ANTKMT, AP1M1, APBA3, APOL6, APTX, ARHGAP31, ARHGEF4, ARID4B, ARL4A, ARMC5, ARMCX6, ARSK, ASB7, ASCC3, ATAD2B, ATP13A3, ATXN7L3B, B3GALNT1, B3GLCT, B4GALT6, BAX, BCL7C, BEND3, BICC1, BLCAP, BMF, BMP2K, BRD2, BRSK1, BTBD8, BTD, BTN3A3, C15orf40, C4orf36, C5, CACTIN, CBS, CBX5, CCDC121, CCDC159, CCDC186, CCDC32, CCDC66, CCDC71L, CCDC88B, CCDC92, CCHCR1, CCNG2, CCR10, CCZ1, CDC42BPG, CDCA3, CDK19, CDK5RAP2, CDKL1, CDKN2A, CDKN2B, CENPE, CEP126, CERT1, CFLAR, CHDH, CHRNE, CIAO3, CIITA, CLHC1, CLUL1, CNOT6, CNTLN, CPEB4, CRACDL, CRYBG3, CTBP1, CXXC1, CYB5R4, CYP2U1, CYTH2, DARS2, DAZAP2, DCUN1D1, DCUN1D2, DEAF1, DENND1A, DGLUCY, DOK7, DRC3, DSE, EBP, EEIG1, EGLN3, ELF1, ELF2, ELOVL5, EMC6, EML2, EN2, ENTPD6, EPHB3, EPM2A, EPOP, ESPL1, ETS2, EXOC6B, EXPH5, F2R, FAT1, FAT4, FBXO27, FBXO46, FGD4, FGD6, FGF2, FKBP3, FPGT, FZD5, G6PC3, GABARAPL1, GALNT16, GEM, GFOD1, GIGYF1, GLCE, GLTPD2, GNAI2, GNL1, GOSR2, GPHRA, GPR3, GPR63, GPRC5C, GPSM1, GPT, GRB2, GTF2IRD2B, GXYLT2, HACD1, HAPLN1, HCFC2, HEY1, HHAT, HIVEP2, HLA-DMA, HMGA2, HOMER2, HS2ST1, HSD11B2, HTR2B, IFIT2, IFITM10, IFT46, IGF2R, INHBB, IQCH, JAKMIP3, JCAD, JPH3, KANK1, KCTD7, KDM7A, KIAA1586, KIF5A, KLC1, KLF4, KLHL28, KLHL29, LCA5L, LGI2, LIN54, LOX, LRP4, LRRN3, LRSAM1, LSM12, LYST, M6PR, MAGEA1, MAP1B, MAPK6, MCM8, MDN1, MECOM, MGST2, MICA, MISFA, MMRN2, MNX1, MRM1, MROH1, MRPL46, MRPS25, MSANTD4, MSL2, MSTO1, MTERF2, MXRA7, MYLIP, MYT1, NAA15, NAPEPLD, NAT9, NCS1, NDST2, NEIL1, NEK2, NOC3L, NPAT, NPIPA7, NQO2, NSUN3, NSUN4, NT5DC4, ODAD1, OGA, OR4D1, PARP4, PCMTD1, PDCD4, PGBD4, PHF12, PIANP, PIGC, PIGG, PIGQ, PIGZ, PIP5K1A, PKD1, PKN3, PLCD4, PLCL2, PLEKHN1, PLK2, PLXNA3, POLR1D, POM121, POP4, PPP1R12B, PPP1R12C, PRH1, PRKCH, PRR3, PRR4, PSMF1, PTGR2, PTOV1, PURG, PWP2, RAB11FIP2, RAB3GAP2, RABL2B, RADIL, RAP1GDS1, RBAK, RBM19, RBMS3, RBMX, RC3H1, RESF1, REX1BD, RFPL1, RGS20, RHOH, RIOK2, RNF130, RPA3, RPL10, RREB1, RUFY1, SAMD10, SAMD11, SAPCD2, SARDH, SAXO2, SCAI, SCARB1, SCARF1, SCNN1A, SCRN3, SEMA3A, SEPTIN1, SETD2, SETD5, SGCE, SGPP1, SH3BP5, SHTN1, SIRT2, SIRT7, SIX5, SLC25A12, SLC25A14, SLC25A21, SLC2A11, SLC35E4, SLC45A4, SLC4A2, SLC7A1, SLC9D1, SMAD9, SMIM30, SOWAHA, SPATS2, SPCS3, SPG7, SPRED1, SRGAP3, SRSF1, SSC4D, ST3GAL1, ST3GAL5, ST8SIA5, STARD10, STARD5, STOX2, STRBP, SUGP2, SUN1, SYDE2, TBC1D16, TBX2, TCAF1, TCP11L2, TENT4B, TERT, THAP9, THBS2, THOC3, TIGD2, TLL2, TMED3, TMEM168, TMEM169, TMEM271, TMEM50B, TMEM88, TMX4, TNFRSF10C, TNPO2, TOP3A, TOPORS, TOR1AIP1, TPM3, TRANK1, TRAP1, TRIM23, TRIM25, TRIM4, TRIP12, TRMU, TROAP, TRPM7, TRUB2, TSHZ1, TSSK6, TTC3, TXNDC12, TYW1B, UBA5, UGP2, USP34, USP38, USP51, UVSSA, VEGFC, VSIG2, VSTM4, VWA1, WARS2, WDFY2, WDR27, WWOX, XNDC1N, YPEL5, YTHDC1, YY1AP1, ZBED5, ZBTB10, ZBTB37, ZBTB41, ZBTB49, ZDBF2, ZFC3H1, ZKSCAN1, ZNF12, ZNF148, ZNF155, ZNF160, ZNF184, ZNF248, ZNF268, ZNF286A, ZNF33A, ZNF37A, ZNF429, ZNF430, ZNF441, ZNF518B, ZNF529, ZNF546, ZNF547, ZNF570, ZNF573, ZNF614, ZNF620, ZNF638, ZNF776, ZNF791, ZNF845, ZNF850, ZNF880, ZNF888, ZNF91, ZSCAN26, ZSWIM6

Column: 13046_2021_2088_MOESM3_ESM.xlsx-up-peak-geneName
Genes (430): A1BG, AAMDC, ABL2, ACOX1, ADAMTSL4, AFDN, AFG1L, AIRIM, AKAP13, ALKBH5, AMIGO1, AMMECR1, ANK1, ANKH, ANKRD23, ANKRD33B, ANKRD40, ANTKMT, AP1M1, APBA3, APOL6, APTX, ARHGAP31, ARHGEF4, ARID4B, ARL4A, ARMC5, ARMCX6, ARSK, ASB7, ASCC3, ATAD2B, ATP13A3, ATXN7L3B, B3GALNT1, B3GLCT, B4GALT6, BAX, BCL7C, BEND3, BICC1, BLCAP, BMF, BMP2K, BRD2, BRSK1, BTBD8, BTD, BTN3A3, C15orf40, C4orf36, C5, CACTIN, CBS, CBX5, CCDC121, CCDC159, CCDC186, CCDC32, CCDC66, CCDC71L, CCDC88B, CCDC92, CCHCR1, CCNG2, CCR10, CCZ1, CDC42BPG, CDCA3, CDK19, CDK5RAP2, CDKL1, CDKN2A, CDKN2B, CENPE, CEP126, CERT1, CFLAR, CHDH, CHRNE, CIAO3, CIITA, CLHC1, CLUL1, CNOT6, CNTLN, CPEB4, CRACDL, CRYBG3, CTBP1, CXXC1, CYB5R4, CYP2U1, CYTH2, DARS2, DAZAP2, DCUN1D1, DCUN1D2, DEAF1, DENND1A, DGLUCY, DOK7, DRC3, DSE, EBP, EEIG1, EGLN3, ELF1, ELF2, ELOVL5, EMC6, EML2, EN2, ENTPD6, EPHB3, EPM2A, EPOP, ESPL1, ETS2, EXOC6B, EXPH5, F2R, FAT1, FAT4, FBXO27, FBXO46, FGD4, FGD6, FGF2, FKBP3, FPGT, FZD5, G6PC3, GABARAPL1, GALNT16, GEM, GFOD1, GIGYF1, GLCE, GLTPD2, GNAI2, GNL1, GOSR2, GPHRA, GPR3, GPR63, GPRC5C, GPSM1, GPT, GRB2, GTF2IRD2B, GXYLT2, HACD1, HAPLN1, HCFC2, HEY1, HHAT, HIVEP2, HLA-DMA, HMGA2, HOMER2, HS2ST1, HSD11B2, HTR2B, IFIT2, IFITM10, IFT46, IGF2R, INHBB, IQCH, JAKMIP3, JCAD, JPH3, KANK1, KCTD7, KDM7A, KIAA1586, KIF5A, KLC1, KLF4, KLHL28, KLHL29, LCA5L, LGI2, LIN54, LOX, LRP4, LRRN3, LRSAM1, LSM12, LYST, M6PR, MAGEA1, MAP1B, MAPK6, MCM8, MDN1, MECOM, MGST2, MICA, MISFA, MMRN2, MNX1, MRM1, MROH1, MRPL46, MRPS25, MSANTD4, MSL2, MSTO1, MTERF2, MXRA7, MYLIP, MYT1, NAA15, NAPEPLD, NAT9, NCS1, NDST2, NEIL1, NEK2, NOC3L, NPAT, NPIPA7, NQO2, NSUN3, NSUN4, NT5DC4, ODAD1, OGA, OR4D1, PARP4, PCMTD1, PDCD4, PGBD4, PHF12, PIANP, PIGC, PIGG, PIGQ, PIGZ, PIP5K1A, PKD1, PKN3, PLCD4, PLCL2, PLEKHN1, PLK2, PLXNA3, POLR1D, POM121, POP4, PPP1R12B, PPP1R12C, PRH1, PRKCH, PRR3, PRR4, PSMF1, PTGR2, PTOV1, PURG, PWP2, RAB11FIP2, RAB3GAP2, RABL2B, RADIL, RAP1GDS1, RBAK, RBM19, RBMS3, RBMX, RC3H1, RESF1, REX1BD, RFPL1, RGS20, RHOH, RIOK2, RNF130, RPA3, RPL10, RREB1, RUFY1, SAMD10, SAMD11, SAPCD2, SARDH, SAXO2, SCAI, SCARB1, SCARF1, SCNN1A, SCRN3, SEMA3A, SEPTIN1, SETD2, SETD5, SGCE, SGPP1, SH3BP5, SHTN1, SIRT2, SIRT7, SIX5, SLC25A12, SLC25A14, SLC25A21, SLC2A11, SLC35E4, SLC45A4, SLC4A2, SLC7A1, SLC9D1, SMAD9, SMIM30, SOWAHA, SPATS2, SPCS3, SPG7, SPRED1, SRGAP3, SRSF1, SSC4D, ST3GAL1, ST3GAL5, ST8SIA5, STARD10, STARD5, STOX2, STRBP, SUGP2, SUN1, SYDE2, TBC1D16, TBX2, TCAF1, TCP11L2, TENT4B, TERT, THAP9, THBS2, THOC3, TIGD2, TLL2, TMED3, TMEM168, TMEM169, TMEM271, TMEM50B, TMEM88, TMX4, TNFRSF10C, TNPO2, TOP3A, TOPORS, TOR1AIP1, TPM3, TRANK1, TRAP1, TRIM23, TRIM25, TRIM4, TRIP12, TRMU, TROAP, TRPM7, TRUB2, TSHZ1, TSSK6, TTC3, TXNDC12, TYW1B, UBA5, UGP2, USP34, USP38, USP51, UVSSA, VEGFC, VSIG2, VSTM4, VWA1, WARS2, WDFY2, WDR27, WWOX, YPEL5, YTHDC1, YY1AP1, ZBED5, ZBTB10, ZBTB37, ZBTB41, ZBTB49, ZDBF2, ZFC3H1, ZKSCAN1, ZNF117, ZNF12, ZNF148, ZNF155, ZNF160, ZNF184, ZNF248, ZNF268, ZNF286A, ZNF33A, ZNF37A, ZNF429, ZNF430, ZNF441, ZNF518B, ZNF529, ZNF546, ZNF547, ZNF570, ZNF573, ZNF614, ZNF620, ZNF638, ZNF776, ZNF791, ZNF845, ZNF850, ZNF880, ZNF888, ZNF91, ZSCAN26, ZSWIM6

Column: 13046_2021_2088_MOESM3_ESM.xlsx-down-peak-geneId
Genes (617): ABCB6, ABCG4, ABHD18, ABHD8, ACACB, ACADM, ADAMTSL4, ADAMTSL5, ADAP1, ADAT1, ADCY3, ADGRG6, ADGRL2, ADK, AFF1, AFF4, AGAP1, AHCYL2, AIFM2, AKAP13, AKAP8, ALMS1, ANAPC2, ANKFY1, AP3D1, APC2, API5, APOOL, AQR, ARAP1, ARHGAP44, ARHGEF12, ARRDC1, ASCC3, ASH1L, ASPHD2, ASXL1, ATAD2B, ATG13, ATG16L1, ATG2A, ATP7B, B4GALNT3, BACE2, BAIAP2L1, BAZ2B, BCAR1, BEND7, BICD2, BIRC2, BLTP1, BLTP2, BMS1, BOD1L1, BPTF, BTBD2, C1GALT1, C1orf159, C21orf58, C2CD3, C6orf89, CA5B, CAAP1, CALHM4, CAMK1D, CARHSP1, CAST, CCDC136, CCDC14, CCDC149, CCDC15, CCDC183, CCDC192, CCNG2, CCNH, CCZ1, CDC42BPB, CDH24, CDK18, CECR2, CENPC, CENPF, CEP170, CEP250, CEP290, CEP350, CEP43, CEP78, CFAP97, CHD2, CHD5, CHRNA3, CIC, CLBA1, CLDN4, CLIP1, CLMN, CNN1, CNOT3, CNTF, CNTRL, COL27A1, COL6A1, COL6A2, CP, CPEB1, CPLANE1, CPQ, CRACD, CRAT, CRMP1, CROCC, CSNK1G1, CSTB, CSTF2, CUX1, CYB5D2, CYLD, CYP1B1, DCLK2, DCTN5, DDHD1, DDX51, DEF8, DEK, DENND11, DENND3, DENND5A, DEPDC1B, DGKA, DICER1, DIDO1, DISP2, DMBX1, DMC1, DMWD, DMXL2, DNAJC22, DNHD1, DOP1A, DPH2, DPM1, DRC3, DSN1, DST, DUSP22, DYNLL1, DZIP1L, ECI1, EDC3, EFEMP2, EGR3, EHBP1, EHMT1, EIF2AK4, EIF4G3, ELMOD1, ELP2, ENDOV, ENKD1, ENTPD1, ENTPD4, EPHX4, EPS15L1, ERAP2, ERBB3, ERCC3, ERCC6L2, EXO1, EXOSC2, EXT2, EZH2, FAM133B, FAM135A, FAM149A, FAM199X, FAM86B2, FAN1, FARP2, FARS2, FBLN7, FBXL5, FBXO27, FBXO3, FBXO48, FGFR1OP2, FGGY, FKBP14, FOSL1, FOXRED1, FRYL, FTO, FUT2, GAB2, GABPB2, GAK, GALNT10, GALNT12, GGCX, GLI4, GMIP, GNL1, GNL3, GNL3L, GOLGA3, GOLGA4, GOLGA8A, GOSR1, GPC5, GPHN, GPSM1, GSDME, GSTCD, HADHB, HCN3, HDAC6, HDAC8, HEBP2, HECTD4, HMGN3, HPS4, HSF4, HSPA4L, IFT22, IGF2BP3, ILF3, INO80C, INPP5E, INTS15, IPPK, IQCH, IQSEC2, IRGQ, ITGB1, ITPR3, JAK2, JHY, JMJD1C, KANSL1L, KAT2B, KAT6A, KCNK13, KIAA0319L, KIAA1549L, KIF16B, KIF17, KIF26B, KIF27, KIF9, KLF15, KLF5, KLHL20, KLHL22, KLLN, KMT5A, KNDC1, LAMC3, LARP4B, LDB3, LGALS8, LHX6, LIME1, LINGO1, LMX1B, LOC102724200, LOC102724594, LOXL2, LOXL3, LPP, LRBA, LRP5, LRP6, LRRC27, LRRC37A3, LRRC37B, LRRFIP2, LRRK1, LSR, LTB4R, LTBP1, LTBP3, LUC7L3, LYRM9, LYSMD4, MACF1, MALT1, MAN1A2, MAP1B, MAP3K2, MAP4, MC1R, MCM10, MCM3AP, MCOLN3, MED13L, MERTK, METTL22, MEX3A, MFSD1, MGAT5, MIA3, MID2, MIER2, MIF4GD, MIMS1, MINDY1, MLH3, MLXIP, MLYCD, MON1B, MRGBP, MTCL1, MTERF4, MTG1, MTREX, MTSS1, MYLK, MYO15B, MYO6, MZF1, NAGPA, NARF, NBPF10, NBPF14, NCOA6, NCOR1, NEXN, NFAT5, NHLRC2, NHSL2, NLRC5, NMNAT1, NOC2L, NOL3, NOL8, NOXO1, NPHP1, NPIPA9, NPIPB5, NQO2, NSD3, NTHL1, NTPCR, NUDC, NUDT4B, NUF2, NUMB, NUS1, OAS3, ODAD4, OFD1, OGDH, OMA1, OR1F1, ORC2, PAN2, PARP14, PARP8, PARVB, PCDH9, PCNT, PCSK6, PDP1, PDP2, PFAS, PHF14, PHF20L1, PHIP, PIGG, PIGQ, PIK3C2A, PIK3CA, PIK3R3, PIM1, PIP5K1A, PKD1, PKD2, PLCG2, PLEKHA7, PLK3, PLXNB1, PNMA6A, POLG, POLR1D, POTEF, PPARD, PPARGC1B, PPCS, PPFIBP1, PPP1R12A, PPP1R16A, PPP1R3D, PPP1R9B, PPP2R5B, PPP6R2, PRDM11, PRDM16, PRKDC, PRPF40B, PRR5, PRSS16, PTCD1, PTPN13, PTPRF, RAB11FIP4, RAB40B, RAB9B, RAD54L2, RANBP3, RASAL2, RASL11B, RAVER2, RBM15B, RBM25, RBM33, RBM6, RBMX2, RDH13, REEP3, REEP5, RELL2, RET, RGMB, RIOK1, RIOX2, RMND1, RNF213, RNF216, RNF31, ROBO1, ROGDI, RPAP2, RPGRIP1L, RPS10, RPTOR, RSF1, SAP18, SARM1, SATB2, SCFD2, SEC16A, SEC24A, SERF1B, SETDB2, SGF29, SH2D4A, SH3BP2, SH3BP5, SH3PXD2A, SH3PXD2B, SHANK3, SHROOM1, SIRT1, SLC20A2, SLC22A5, SLC25A26, SLC25A28, SLC2A13, SLC36A1, SLC49A3, SLC4A3, SLC6A17, SLC8B1, SLX4, SMAD7, SMARCAL1, SMC5, SMG5, SMG6, SMIM11, SMIM45, SNX29, SOS1, SP100, SPATA6L, SPTBN4, SREK1IP1, ST3GAL1, STAT5B, STK25, STRADB, STRIP2, STT3B, STX18, SVIL, SYT15, TACC3, TAF2, TAF8, TAFAZZIN, TANC2, TANGO2, TAPBPL, TBC1D1, TBC1D16, TBC1D2, TBC1D28, TBCD, TCEAL1, TCFL5, TEAD1, TERF2, TFEC, TFPI, THOC2, THSD4, TJP2, TMEM138, TMEM169, TMEM38A, TMEM63C, TMEM91, TNFRSF11A, TNNT1, TNPO2, TOLLIP, TOM1L1, TOP3B, TP53BP1, TPCN1, TPM1, TPR, TPSG1, TRAK1, TRAPPC12, TRAPPC8, TRERF1, TRMT10A, TRPM7, TRUB1, TSC1, TSPAN4, TSPAN9, TSPYL2, TTC28, TTC3, TTLL4, TUBA4A, TUFM, TUG1, TXNDC12, TXNRD2, UBE2D1, UBE2Q2, UBXN4, UHRF2, UNC13A, UNKL, URB1, URB2, USP2, USP31, USP34, USP36, UTP25, VCAN, VIRMA, VMAC, VPS13D, VPS45, VPS4A, VPS53, WARS1, WDFY3, WDPCP, WDR36, WDR5, WDSUB1, WNK1, WNK2, WRAP73, WRN, WTIP, WWC1, YAE1, YTHDC2, ZBTB25, ZBTB40, ZBTB46, ZBTB47, ZC3H11A, ZC3H12B, ZDHHC23, ZDHHC6, ZDHHC8, ZFHX2, ZFP69, ZFYVE26, ZMYM6, ZNF106, ZNF112, ZNF148, ZNF160, ZNF331, ZNF335, ZNF397, ZNF415, ZNF425, ZNF444, ZNF470, ZNF487, ZNF562, ZNF575, ZNF667, ZNF713, ZNF74, ZNF747, ZNF763, ZNF765, ZNF773, ZNF879, ZNF91, ZNG1C, ZNHIT3, ZSCAN25, ZSCAN30, ZWILCH

Column: 13046_2021_2088_MOESM3_ESM.xlsx-down-peak-geneName
Genes (614): ABCB6, ABCG4, ABHD18, ABHD8, ACACB, ACADM, ADAMTSL4, ADAMTSL5, ADAP1, ADAT1, ADCY3, ADGRG6, ADGRL2, ADK, AFF1, AFF4, AGAP1, AHCYL2, AIFM2, AKAP13, AKAP8, ALMS1, ANAPC2, ANKFY1, AP3D1, APC2, API5, APOOL, AQR, ARAP1, ARHGAP44, ARHGEF12, ARRDC1, ASCC3, ASH1L, ASPHD2, ASXL1, ATAD2B, ATG13, ATG16L1, ATG2A, ATP7B, B4GALNT3, BACE2, BAIAP2L1, BAZ2B, BCAR1, BEND7, BICD2, BIRC2, BLTP1, BLTP2, BMS1, BOD1L1, BPTF, BTBD2, C1GALT1, C1orf159, C21orf58, C2CD3, C6orf89, CA5B, CAAP1, CALHM4, CAMK1D, CARHSP1, CAST, CCDC136, CCDC14, CCDC149, CCDC15, CCDC183, CCDC192, CCNG2, CCNH, CCZ1, CDC42BPB, CDH24, CDK18, CECR2, CENPC, CENPF, CEP170, CEP250, CEP290, CEP350, CEP43, CEP78, CFAP97, CHD2, CHD5, CHRNA3, CIC, CLBA1, CLDN4, CLIP1, CLMN, CNN1, CNOT3, CNTF, CNTRL, COL27A1, COL6A1, COL6A2, CP, CPEB1, CPLANE1, CPQ, CRACD, CRAT, CRMP1, CROCC, CSNK1G1, CSTB, CSTF2, CUX1, CYB5D2, CYLD, CYP1B1, DCLK2, DCTN5, DDHD1, DDX51, DEF8, DEK, DENND11, DENND3, DENND5A, DEPDC1B, DGKA, DICER1, DIDO1, DISP2, DMBX1, DMC1, DMWD, DMXL2, DNAJC22, DNHD1, DOP1A, DPH2, DPM1, DRC3, DSN1, DST, DUSP22, DYNLL1, DZIP1L, ECI1, EDC3, EFEMP2, EGR3, EHBP1, EHMT1, EIF2AK4, EIF4G3, ELMOD1, ELP2, ENDOV, ENKD1, ENTPD1, ENTPD4, EPHX4, EPS15L1, ERAP2, ERBB3, ERCC3, ERCC6L2, EXO1, EXOSC2, EXT2, EZH2, FAM133B, FAM135A, FAM149A, FAM199X, FAM86B2, FAN1, FARP2, FARS2, FBLN7, FBXL5, FBXO27, FBXO3, FBXO48, FGFR1OP2, FGGY, FKBP14, FOSL1, FOXRED1, FRYL, FTO, FUT2, GAB2, GABPB2, GAK, GALNT10, GALNT12, GGCX, GLI4, GMIP, GNL1, GNL3, GNL3L, GOLGA3, GOLGA4, GOLGA8A, GOSR1, GPC5, GPHN, GPSM1, GSDME, GSTCD, HADHB, HCN3, HDAC6, HDAC8, HEBP2, HECTD4, HMGN3, HPS4, HSF4, HSPA4L, IFT22, IGF2BP3, ILF3, INO80C, INPP5E, INTS15, IPPK, IQCH, IQSEC2, IRGQ, ITGB1, ITPR3, JAK2, JHY, JMJD1C, KANSL1L, KAT2B, KAT6A, KCNK13, KIAA0319L, KIAA1549L, KIF16B, KIF17, KIF26B, KIF27, KIF9, KLF15, KLF5, KLHL20, KLHL22, KLLN, KMT5A, KNDC1, LAMC3, LARP4B, LDB3, LGALS8, LHX6, LIME1, LINGO1, LMX1B, LOC102724594, LOXL2, LOXL3, LPP, LRBA, LRP5, LRP6, LRRC27, LRRC37A3, LRRC37B, LRRFIP2, LRRK1, LSR, LTB4R, LTBP1, LTBP3, LUC7L3, LYRM9, LYSMD4, MACF1, MALT1, MAN1A2, MAP1B, MAP3K2, MAP4, MC1R, MCM10, MCM3AP, MCOLN3, MED13L, MERTK, METTL22, MEX3A, MFSD1, MGAT5, MIA3, MID2, MIER2, MIF4GD, MIMS1, MINDY1, MLH3, MLXIP, MLYCD, MON1B, MRGBP, MTCL1, MTERF4, MTG1, MTREX, MTSS1, MYLK, MYO15B, MYO6, MZF1, NAGPA, NARF, NBPF10, NBPF14, NCOA6, NCOR1, NEXN, NFAT5, NHLRC2, NHSL2, NLRC5, NMNAT1, NOC2L, NOL8, NOXO1, NPHP1, NPIPA9, NPIPB5, NQO2, NSD3, NTHL1, NTPCR, NUDC, NUDT4B, NUF2, NUMB, NUS1, OAS3, ODAD4, OFD1, OGDH, OMA1, OR1F1, ORC2, PAN2, PARP14, PARP8, PARVB, PCDH9, PCNT, PCSK6, PDP1, PDP2, PFAS, PHF14, PHF20L1, PHIP, PIGG, PIGQ, PIK3C2A, PIK3CA, PIK3R3, PIM1, PIP5K1A, PKD1, PKD2, PLCG2, PLEKHA7, PLK3, PLXNB1, PMS2, PNMA6A, POLG, POLR1D, POTEF, PPARD, PPARGC1B, PPCS, PPFIBP1, PPP1R12A, PPP1R16A, PPP1R3D, PPP1R9B, PPP2R5B, PPP6R2, PRDM11, PRDM16, PRKDC, PRPF40B, PRR5, PRSS16, PTCD1, PTPN13, PTPRF, RAB11FIP4, RAB40B, RAB9B, RAD54L2, RANBP3, RASAL2, RASL11B, RAVER2, RBM15B, RBM25, RBM33, RBM6, RBMX2, RDH13, REEP3, REEP5, RELL2, RET, RFLNA, RGMB, RIOK1, RIOX2, RMND1, RNF216, RNF31, ROBO1, ROGDI, RPAP2, RPGRIP1L, RPS10, RPTOR, RSF1, SAP18, SARM1, SATB2, SCFD2, SEC16A, SEC24A, SERF1B, SETDB2, SGF29, SH2D4A, SH3BP2, SH3BP5, SH3PXD2A, SH3PXD2B, SHANK3, SHROOM1, SIRT1, SLC20A2, SLC22A5, SLC25A26, SLC25A28, SLC2A13, SLC36A1, SLC49A3, SLC4A3, SLC6A17, SLC8B1, SLX4, SMAD7, SMARCAL1, SMC5, SMG5, SMG6, SMIM11, SMIM45, SNX29, SOS1, SP100, SPATA6L, SPTBN4, SREK1IP1, ST3GAL1, STAT5B, STK25, STRADB, STRIP2, STT3B, STX18, SVIL, SYT15, TACC3, TAF2, TAF8, TANC2, TANGO2, TAPBPL, TBC1D1, TBC1D16, TBC1D2, TBC1D28, TBCD, TCEAL1, TCFL5, TEAD1, TERF2, TFEC, TFPI, THOC2, THSD4, TJP2, TMEM138, TMEM169, TMEM38A, TMEM63C, TMEM91, TNFRSF11A, TNNT1, TNPO2, TOLLIP, TOM1L1, TOP3B, TP53BP1, TPCN1, TPM1, TPR, TPSG1, TRAK1, TRAPPC12, TRAPPC8, TRERF1, TRMT10A, TRPM7, TRUB1, TSC1, TSPAN4, TSPAN9, TSPYL2, TTC28, TTC3, TTLL4, TUBA4A, TUFM, TUG1, TXNDC12, TXNRD2, UBE2D1, UBE2Q2, UBXN4, UHRF2, UNC13A, UNKL, URB1, URB2, USP2, USP31, USP34, USP36, UTP25, VCAN, VIRMA, VMAC, VPS13D, VPS45, VPS4A, VPS53, WARS1, WDFY3, WDPCP, WDR36, WDR5, WDSUB1, WNK1, WNK2, WRAP73, WRN, WTIP, WWC1, YAE1, YTHDC2, ZBTB25, ZBTB40, ZBTB46, ZBTB47, ZC3H11A, ZC3H12B, ZDHHC23, ZDHHC6, ZDHHC8, ZFHX2, ZFP69, ZFYVE26, ZMYM6, ZNF106, ZNF112, ZNF148, ZNF160, ZNF331, ZNF335, ZNF397, ZNF415, ZNF425, ZNF444, ZNF470, ZNF487, ZNF562, ZNF575, ZNF667, ZNF713, ZNF74, ZNF747, ZNF763, ZNF765, ZNF773, ZNF879, ZNF91, ZNHIT3, ZSCAN25, ZSCAN30, ZWILCH

Column: 13046_2021_Article_2088.nxml--Gene_name
Caption: m6A-immunopurified RNA in A2780 with ALKBH5 overexpression and the negative control (Fig. 4A). Further, 5**1**  List of 19 genes selected by MeRIP-seq and RNA-seqdiff. pNHLRC2SLC2A13TFPISETDB2VCANCPLANE1CPKIF27CEP290GAB2DSTHLA-LPHIPSP100JAK2DOP1AATAD2BLRRC37A3RSF1
Genes (18): ATAD2B, CEP290, CP, CPLANE1, DOP1A, DST, GAB2, JAK2, KIF27, LRRC37A3, NHLRC2, PHIP, RSF1, SETDB2, SLC2A13, SP100, TFPI, VCAN
